Paper: PMC11513955
Gene lists read by software from the paper's tables and supplementary files (Rummagene). Names were converted to human gene symbols, whatever the organism studied; row order is not kept.

Column: 41598_2024_77409_MOESM2_ESM.xlsx-Sheet_1-id
Genes (1322): ABCA2, ABCA3, ABCA7, ABCB1, ABCB4, ABCB8, ABCC4, ABCD1, ABCF2-H2BK1, ABHD17A, ABHD8, ABO, ACACA, ACE2, ACHE, ACO2, ACOT11, ACSS2, ACTG2, ACTN2, ACTN4, ADAM15, ADAM23, ADAMTS1, ADAMTS16, ADAMTSL2, ADAMTSL5, ADAP1, ADAT3, ADCY6, ADGRD1, ADGRG1, ADGRL4, ADM2, ADRB1, ADRM1, ADSS1, ADTRP, AEN, AGPAT2, AGRN, AJUBA, AKR1B10, AKR1B15, ALDH1A3, ALDH3A1, ALX3, AMDHD2, AMIGO3, ANAPC2, ANGPT2, ANGPTL8, ANKDD1B, ANKRD37, ANKRD65, ANO10, ANO7, ANXA10, ANXA13, ANXA2, ANXA6, AP1M2, AP2A1, AP5B1, AP5Z1, APBA3, APC2, APOE, APOL3, APOL5, APOLD1, AQP4, ARHGAP28, ARHGEF16, ARHGEF18, ARHGEF37, ARRDC5, ARSA, ART3, ART5, ASB16, ASL, ASMT, ASPA, ASPG, ASPSCR1, ATAD3A, ATG2A, ATG9A, ATP13A2, ATP5MK, ATP6V0A1, ATP6V0D1, ATP8A1, ATP9B, AVPR1A, B3GNT8, BACH2, BAK1, BASP1, BBC3, BBIP1, BCAM, BCAR1, BCAS3, BCL9L, BEGAIN, BEND6, BHLHA15, BICDL1, BLTP2, BORCS7, BORCS8-MEF2B, BRF1, BTBD19, BTBD2, BTG1, C10orf105, C11orf96, C12orf56, C16orf96, C19orf25, C1QTNF12, C1orf159, C22orf15, C3orf22, C3orf80, C4orf50, C6orf132, C8G, C9orf152, C9orf153, C9orf72, CA4, CA8, CABCOCO1, CABIN1, CACFD1, CACNA1H, CADM2, CALML3, CAPG, CAPN1, CARD10, CASKIN1, CAST, CATSPERH, CBLN4, CCDC13, CCDC134, CCDC144A, CCDC175, CCDC196, CCDC22, CCDC24, CCDC73, CCDC80, CCDC85A, CCDC9B, CCL2, CCL24, CCL3, CCL3L3, CCL4L2, CCN1, CCN2, CCN6, CCND1, CCNF, CCNP, CD151, CD200, CD300C, CD68, CD69, CD7, CDC14C, CDC25A, CDC42BPB, CDC42EP1, CDC45, CDC6, CDCA2, CDCA5, CDH13, CDH15, CDH24, CDHR2, CDHR5, CDKN1A, CDKN1C, CDS1, CDT1, CEBPB, CEBPD, CENATAC, CENPM, CEP131, CEP170B, CERS4, CFAP157, CFAP206, CFAP210, CFAP221, CFAP263, CFAP90, CH25H, CHI3L1, CHIC1, CHID1, CHLSN, CHRDL1, CHRM3, CHST9, CHTF18, CIAO3, CIDEC, CIMAP1C, CLCN7, CLDN22, CLDN3, CLEC11A, CLEC1A, CLEC3B, CLEC4E, CLIP2, CLPTM1, CLUH, CLUL1, CLVS1, CMTM4, CNKSR2, CNOT1, CNOT12, CNTNAP4, COL18A1, COL25A1, COL26A1, COL4A5, COL5A3, COL6A2, COLEC12, CORO1A, CORO1B, CPA4, CPEB3, CPEB4, CPLANE2, CPNE6, CPSF1, CPTP, CRACR2A, CRAT, CREM, CRISPLD1, CRMP1, CRTC1, CRYAA, CRYBB2, CS, CSDC2, CSNK1G2, CSNK2A3, CSRNP1, CSTA, CTLA4, CTNNA3, CTSD, CTSG, CTU2, CUEDC1, CWH43, CXCL2, CXCL3, CXCR1, CXCR3, CXCR4, CXXC4, CYB561A3, CYB561D1, CYFIP2, CYP2C19, CYP4F22, CYP4Z1, CYP7A1, DAB2IP, DACH1, DAGLA, DAPK3, DBH, DBNDD1, DCST1, DDB2, DDIAS, DDX54, DEPP1, DGKZ, DHCR7, DHRS7, DHX37, DIPK2A, DISP2, DKK1, DLGAP5, DMTN, DNAH12, DNAI1, DNAI7, DNAJC11, DNAJC12, DNM2, DNMT1, DOHH, DOK6, DOK7, DPP7, DTNA, DUS3L, DUSP1, DUSP10, DUSP2, DUSP8, DVL1, DYNC1H1, DYNLRB2, DYSF, E2F1, E2F8, E4F1, EBF1, EBPL, ECT2L, EDA2R, EDIL3, EDN1, EDN2, EEF1A2, EEF1AKMT4-ECE2, EEF2, EEFSEC, EEPD1, EFCAB10, EFCAB8, EFHB, EGR1, EGR2, EGR3, EHBP1L1, EHD1, EIF4G1, ELFN1, ELOVL4, ELOVL5, EMILIN1, EML6, ENO1, ENO3, ENPP7, ENTPD2, ENTPD8, EPHA1, EPHB2, EPO, EPPK1, ERBB2, ERBB4, ERICH5, ERMN, ERV3-1, ERVFRD-1, ESPN, ESYT1, ETFRF1, ETNPPL, ETV7, EVC, EVI5L, EVPLL, EXO1, EXOC3L1, EXTL3, EYA2, FADS1, FADS2, FAM111B, FAM131B, FAM151A, FAM174C, FAM177B, FAM234A, FAM237B, FAM241A, FAM53B, FAM89A, FAM9B, FANCC, FASN, FAT1, FBLN1, FBXL18, FBXO2, FBXO27, FBXW5, FCAMR, FCHO1, FCN1, FDPS, FDXR, FERMT1, FGF10, FGF7, FICD, FKBP1B, FLII, FLNA, FMO1, FMR1NB, FNDC10, FNDC5, FOS, FOSB, FOXC1, FOXN4, FOXP3, FPGT-TNNI3K, FRMD7, FSIP1, FST, FSTL3, FUT5, FZD7, FZR1, G6PC1, GADD45B, GADD45G, GALNT18, GAS6, GATA3, GBF1, GCGR, GCK, GGH, GGT1, GGTLC2, GGTLC3, GJA1, GJA4, GJA5, GJD3, GLB1, GLDC, GLI4, GLIPR1L2, GLIS2, GLTPD2, GLUD2, GLYATL2, GNA12, GNAT1, GNB1L, GNG10, GNG11, GNG3, GOLGA6A, GOLGA6D, GOLGA8J, GPAA1, GPAT3, GPATCH4, GPBAR1, GPC1, GPR137, GPR153, GPR160, GPR17, GPR171, GPR183, GPR19, GPR3, GPR85, GPRC5A, GRAPL, GRIK2, GRIN2B, GRIP1, GRN, GSDMD, GSTM3, GULP1, GZMM, H2AC6, H2BC11, H2BC18, H2BC4, H2BC8, H4C14, H4C15, HARBI1, HAS2, HBEGF, HDAC10, HECTD2, HECW1, HFM1, HGFAC, HIGD1C, HIP1R, HMCN2, HMGCLL1, HPGDS, HPRT1, HPS3, HR, HSPA8, HUNK, HYAL3, HYDIN, HYOU1, IAPP, IBA57, ID2, ID4, IER5L, IFRD2, IGFALS, IGFBP1, IGFBPL1, IGSF3, IGSF9, IKBKG, IL10, IL1RAP, IL21R, IL32, IL4I1, IL9R, IMPA1, INAVA, INF2, INHBB, INHBE, INKA2, INTS1, INTS5, IPO4, IRAK1, IRS2, ISM1, ITGA8, ITGB3, JCHAIN, JOSD2, JRK, JUN, JUNB, JUND, KATNB1, KAZALD1, KCNA5, KCNAB2, KCNB1, KCNC3, KCNE1, KCNE4, KCNIP3, KCNJ11, KCNJ4, KCNJ5, KCNK1, KCNK13, KCNK5, KCNMB4, KCNN3, KCNT2, KCTD12, KDM4A, KDM5D, KHDC1, KHDRBS2, KIAA0513, KIAA1549, KIF1A, KIF1C, KIFC1, KIFC3, KL, KLC2, KLC3, KLF13, KLF4, KLF6, KLF9, KLHDC1, KLHDC7A, KLHDC8A, KLHL14, KLHL25, KLHL29, KLHL34, KPNA5, KREMEN1, KRT10, KRT27, KRT7, KRT8, KRTCAP3, L1CAM, LAD1, LAMA3, LAMA5, LAMB2, LAMB3, LAMC3, LBX2, LEFTY1, LENG8, LGALS4, LHX2, LHX4, LIAT1, LIF, LIN7C, LINGO4, LIPM, LMNA, LMNB2, LMNTD2, LMO3, LOC101927345, LOC101929937, LOC102723475, LOC102723996, LOC102724197, LOC102724428, LOC102724652, LOC102724813, LOC107984449, LOC107987042, LOC107987269, LOC112268145, LONP1, LOX, LOXL4, LPAR6, LPL, LRCH2, LRCH4, LRFN3, LRFN4, LRP3, LRP5, LRRC14, LRRC15, LRRC19, LRRC20, LRRC24, LRRC31, LRRC3B, LRRC3C, LRRC45, LRRC55, LRRC70, LRRC8A, LRRC8E, LRRN2, LRSAM1, LSS, LTB4R2, LTBP3, LTBP4, LTC4S, LURAP1L, LUZP1, LY96, LYNX1, LYNX1-SLURP2, LYPD2, LYZL1, MAB21L3, MACF1, MAD1L1, MAFF, MAFG, MAJIN, MAMDC4, MAP1S, MAP3K10, MAP3K12, MAP3K8, MAP3K9, MAPK8IP1, MAPK8IP2, MAPT, MARCKS, MARCO, MATK, MB, MBD3, MCHR1, MCM10, MCM2, MCM5, MCMDC2, ME1, MED16, MED22, MELK, MEOX1, MEOX2, METRN, METTL21C, MGARP, MGAT4B, MGP, MGRN1, MICALL2, MICU3, MID1IP1, MKI67, MKX, MLIP, MLST8, MMP14, MMP16, MMP23B, MMP9, MMRN1, MPC1, MPPED2, MRAS, MRGPRF, MROH1, MROH2B, MSC, MSH4, MSMP, MSTN, MT-ND3, MT1A, MT1B, MT1E, MT1F, MT1G, MT1H, MT1HL1, MT1M, MT1X, MTHFD2L, MUC3A, MVB12B, MVD, MVK, MXD4, MYBL1, MYO1A, MYO1C, MYO7B, MYOT, MZT1, N4BP2L1, NAA60, NACA2, NACC1, NALCN, NCKAP5L, NDOR1, NDST1, NDUFB1, NDUFS7, NECAB1, NECTIN1, NEGR1, NELFB, NEU4, NFASC, NFKBIA, NIBAN2, NINJ1, NINJ2, NKAIN2, NKD2, NME7, NNAT, NNMT, NOC4L, NOL4, NOMO3, NOS1AP, NOS2, NOTUM, NOVA1, NOX1, NPAS3, NPB, NPBWR1, NPM2, NR0B2, NR2E3, NR4A1, NR4A2, NR4A3, NRIP3, NRTN, NRXN1, NRXN3, NSMF, NT5DC2, NTN1, NTRK2, NTSR1, NUBP2, NUDT4B, NUP62, NYNRIN, ODAD2, ODAD3, OGFR, OGN, OLFM2, OPA3, OPLAH, OSGIN1, P2RY2, P4HA2, PACSIN1, PAN3, PANX2, PAQR4, PAQR5, PARP10, PAX6, PCDHB10, PCDHB7, PCDHGA8, PCK1, PCNX3, PCSK2, PDE11A, PDGFA, PDK4, PDX1, PDZD9, PDZK1IP1, PELI2, PFDN4, PFKL, PGAP4, PGAP6, PGLYRP2, PHLDA1, PHLDA3, PHRF1, PI4KA, PIAS4, PIDD1, PIEZO1, PIEZO2, PIGQ, PIGR, PIGT, PIMREG, PIP4P2, PITPNM1, PITPNM2, PKD1, PKD1L1, PKIA, PKLR, PKMYT1, PLA2G2A, PLAG1, PLCB1, PLCH2, PLD3, PLEC, PLEKHH3, PLEKHM1, PLEKHM2, PLIN4, PLP1, PLXNA1, PLXNA4, PLXNB2, PMAIP1, PNPLA3, PNRC1, POLD1, POLR1A, POLR2E, POMK, POR, PPEF1, PPFIA3, PPL, PPM1N, PPP1R1A, PPP1R1C, PPP1R3C, PPP1R3G, PPP1R9A, PPP6R1, PRAMEF33, PRC1, PRDM1, PRH2, PRIMA1, PRKAR2B, PRKCZ, PRKG2, PRODH, PRR15L, PRR18, PRR7, PRRG3, PRRX1, PRSS54, PRSS8, PRX, PSAP, PSKH1, PSMD2, PTBP2, PTCHD4, PTGER3, PTGES2, PTGS2, PTN, PTPRU, PTPRZ1, PTTG1IP2, PTX3, PVALB, PWWP2B, PYGB, PZP, RAB11FIP4, RAB3B, RAB40C, RAB7B, RABEP2, RABL6, RAC3, RAI1, RALGAPA2, RALGPS1, RANBP3L, RASD1, RASEF, RASL10A, RASSF7, RAVER2, RBIS, RBM24, RBM44, RBMS1, RDH12, RECQL4, REDIC1, REEP6, RETREG1, RFXAP, RGP1, RGPD2, RGS1, RGS16, RGS2, RGS5, RGS7, RGS9, RHBDD3, RHBDL1, RHCG, RHEX, RHOB, RHPN1, RIDA, RIMS3, RNASE13, RNF123, RNF126, RNF138, RNF152, RNF17, RNF175, RNF186, RNF208, RNF212, RNH1, ROS1, RPEL1, RPL22L1, RPL37, RPL39, RPS4Y1, RPS6KL1, RPTOR, RPUSD1, RRH, RSPH10B, RTCB, RTL6, RTL9, RTN2, RTN4R, RTN4RL1, RUMY1, RUMY2, RUVBL1, RWDD3, S100B, S1PR4, SACK1A, SACK1F, SACK1G, SASS6, SBF1, SCARB1, SCD, SCIN, SCN1A, SCN7A, SCN9A, SCRIB, SCUBE1, SCX, SCYL1, SDCBP2, SDF4, SDR9C7, SEC14L4, SEC61A1, SEMA3D, SEMA7A, SEPTIN5, SERINC2, SERPINE1, SEZ6, SGTA, SH2B2, SH2D6, SHISA3, SHISAL2B, SHKBP1, SHOC1, SIGLEC15, SIK1, SIM1, SIRPB1, SLC10A5, SLC12A4, SLC16A13, SLC16A3, SLC16A9, SLC19A2, SLC1A7, SLC22A10, SLC22A2, SLC25A10, SLC25A22, SLC25A25, SLC26A1, SLC26A7, SLC29A1, SLC2A13, SLC2A14, SLC33A2, SLC34A1, SLC38A10, SLC38A12, SLC38A2, SLC39A3, SLC39A4, SLC39A5, SLC47A2, SLC49A3, SLC4A2, SLC51B, SLC67A1, SLC6A19, SLC6A2, SLC6A4, SLC7A11, SLC7A14, SLC7A5, SLCO1C1, SLCO2A1, SLCO2B1, SLX9, SMG5, SMOC2, SMOX, SMPD3, SNORC, SNRK, SNTG1, SNX16, SOCS1, SOCS2, SOCS3, SORCS2, SOWAHA, SOX17, SPATA1, SPATA20, SPATA2L, SPDYA, SPEGNB, SPHK2, SPIDR, SPINK1, SPINT1, SPNS1, SPNS2, SPOCK3, SPRED1, SPSB1, SPTAN1, SPTBN5, SPX, SREBF1, SREBF2, SREK1IP1, SRMS, SSPN, SSUH2, ST14, ST3GAL6, ST6GALNAC1, STK11, STK17B, STK31, STPG3, STX1A, SULF2, SULT4A1, SUSD2, SUSD3, SV2B, SVEP1, SVIP, SYCP3, SYMPK, SYN1, SYNE3, SYT2, SYT4, SYT6, SYT7, TAF13, TAF5, TAF6, TAFA2, TAOK2, TAPBPL, TBC1D16, TBC1D31, TBCD, TBL3, TBX18, TCAP, TCEAL7, TCF19, TCIM, TCN2, TCP10L, TECTB, TEDC1, TEDC2, TEKTIP1, TELO2, TENM3, TERB2, TEX261, TFCP2L1, TGM3, TH, THEM6, TIMM44, TIRAP, TJP3, TKFC, TKT, TLNRD1, TM7SF2, TMED7-TICAM2, TMEM102, TMEM121, TMEM132D, TMEM150B, TMEM161A, TMEM169, TMEM175, TMEM233, TMEM243, TMEM256, TMEM259, TMEM54, TMEM63C, TMPPE, TMPRSS9, TMUB1, TNF, TNFRSF10C, TNFRSF12A, TNFSF11, TNNC2, TNR, TOMM20L, TOP3B, TP53I3, TP53TG5, TPGS1, TRABD, TRAF2, TRAF7, TREH, TREM2, TRMT61A, TRMU, TRPM2, TRPV4, TSGA13, TSPAN11, TSPAN17, TSPAN2, TSPAN4, TSPAN5, TSPAN8, TSSC4, TSSK4, TTC24, TTC32, TTC6, TTLL12, TTPAL, TTYH3, TUBA1C, TUBA3D, TUBA3E, TUBA8, TUBB2A, TUBB2B, TUBB3, TUBB4A, TUBB4B, TUBG1, TWIST2, TWNK, TXLNA, TYMP, UBE2B, UBE2D1, UBN1, UBTD1, UHRF1, UNC119B, UNC13B, UNC5B, UNC93B1, UROC1, USP44, UTY, VAC14, VARS1, VAT1L, VGLL3, VIL1, VIP, VMO1, VSTM2L, VSTM4, VTCN1, VWA1, VWCE, WDR18, WDR24, WDR62, WFIKKN1, WFS1, WNT4, XKR4, XRCC3, YIF1B, ZAR1, ZBED6, ZBTB16, ZBTB7C, ZDHHC8, ZFAND5, ZFHX2, ZFP36, ZFPM1, ZGPAT, ZIC4, ZIM2, ZMAT3, ZNF205, ZNF213, ZNF282, ZNF334, ZNF414, ZNF425, ZNF468, ZNF48, ZNF503, ZNF512B, ZNF541, ZNF574, ZNF623, ZNF664-RFLNA, ZNF707, ZNF724, ZNF775, ZNF777, ZNF80, ZNF804A, ZNF837, ZNF883, ZNHIT2, ZNRF2, ZWINT, ZYX

Column: 41598_2024_77409_MOESM3_ESM.xlsx-Sheet_1-Only_CPGs
Genes (23): AIM2, CASP1, CASP5, CASP6, ELANE, GPX4, GSDMA, GSDMB, GSDMC, GSDME, IL18, IL6, NLRC4, NLRP1, NLRP2, NLRP3, NLRP6, NLRP7, NOD1, NOD2, PRKACA, PYCARD, SCAF11

Column: 41598_2024_77409_MOESM3_ESM.xlsx-Sheet_1-DEGs_AND_CPGs; 41598_2024_77409_MOESM4_ESM.xlsx-Supplementary_Table_S5-GeneSymbol
Genes (10): CASP3, CASP4, CASP8, CASP9, GSDMD, IL1B, PJVK, PLCG1, TIRAP, TNF
